Paper: PMC10349441
Source: Rummagene, which extracts columns of genes from supplementary tables. Genes are given as human symbols even where the study used another organism, and not in the table's order.

Column: 12967_2023_4289_MOESM2_ESM.xlsx-TreatvsCon_voom_tr12_sig-Unnamed_0; 12967_2023_4289_MOESM2_ESM.xlsx-TreatvsCon_voom_tr12_sig-Symbol
Caption: (3 biological replicates per group). RNA-seq revealed that from a pool of 14,475 genes (1**2**)  Additional file 2: Table S2. Complete list of DEG following RNA-seq and bioinformatics analysis. RNA-seq was performed with total RNA prepared from Jurkat T cells treated with 10 µM FLU for 4 h
Genes (1108): NUF2, ADCYAP1, SDCBP2, TNFRSF10A, SMAD9, JCAD, MARS2, ITK, ZNRF3, PDSS1, ABCA3, KRT79, PLCH1, PPAT, BARHL2, SLC27A2, CCDC116, NOLC1, PREX2, CEBPB, CHST15, SAMD1, SLC43A2, RAB11FIP1, COL20A1, GPT2, BCL6, TUBB2A, LGR4, GPR83, HCK, WDR77, SLC14A1, POLR3G, EPHB2, RBMS1, YRDC, MYO18B, MPZL2, EGR1, GARRE1, DTX1, EEF2KMT, RASSF4, SHISA2, PINX1, ANO5, CD1D, LIMA1, PCMTD1, SIX6, MAP7, FHIP2A, GIMAP5, TFAP2C, TRANK1, IFNAR2, JAG1, HDAC9, TPO, TCF7, REM2, GNA15, SLC2A6, SHISA4, ACSF3, KRT2, SLCO4C1, KIF18A, SLC16A9, PAQR9, ZNF496, GABRR2, RGMA, MX2, DCAF4, CALR, DZIP1L, STC2, KRT73, ELAPOR2, MARS1, CCR8, NXT1, TUBA4A, NFKB2, PITX1, TRIM24, PTGER4, TOGARAM2, AMOTL2, GPR132, ANKRA2, ACTN3, ATAD3B, HSPA5, COL1A1, PLD6, MTHFD2, ENPP3, CCNJL, BAIAP2, RUNX2, ACTA2, CAMK4, TPCN2, IKZF1, CRACDL, MCTP2, SLAMF6, CLN8, ARHGEF10, FOXN3, GNA11, EDEM1, KLHL21, EPS8L2, JUNB, FAM110C, GEMIN4, ATP8B4, HSD11B2, PROK2, B4GALT5, CDC42EP4, ADAMTSL2, CD1B, UTRN, DDIT4, CMIP, RASGRP2, ATP6V0E1, STAT4, CPLX1, ING4, AVPI1, SYTL3, UTP14A, CHD6, NTRK1, STING1, ACACA, DOCK5, RNF125, VARS1, KLF2, AKAP1, ELOA, CCNA1, SLC25A22, SASH3, ABCC2, NIFK, SLFN5, EFCAB12, ACRBP, CENPE, TNFRSF12A, PPM1H, MAPK13, NR2C2, TMEM86A, RRS1, TNS3, GCSH, TBL1X, APAF1, MT-ND6, LRP10, DUSP8, EBNA1BP2, HSPA4L, SCN4A, TSC22D3, WDR43, ODC1, MAMLD1, TRIM47, SYAP1, GIMAP7, SEMA4A, SEH1L, TBKBP1, PLPP1, BTN3A1, PGAM5, RASA3, EPG5, WWC1, YPEL5, STIP1, KHDRBS3, TSR1, EVI2A, TRIM67, MYO5B, LONRF2, FDFT1, SLC25A32, PAK1IP1, ULBP1, LSAMP, LRFN4, AREG, ATP6V0A4, LMBR1L, YPEL1, B4GALT1, IER3, KANSL1, SRGN, PHGDH, TMEM154, NBR1, FGFR3, FLT1, DEAF1, IL10RB, ADAM33, ZC3HAV1, SVOPL, TNFRSF8, IRF8, LRRC63, GRK7, MANF, SLCO4A1, ULK1, CBFB, CKAP2L, ARPC5, FOSL2, SLC1A5, POLR1G, EPHA3, CRACR2A, KLKB1, NAA15, HUNK, SLIT1, MLC1, ATP7A, FAM174C, TMEM151A, SLC25A21, DNAH6, CHRNA3, SPHK1, ATXN1, KIAA1549, TMCC3, ISM1, CASS4, PPARGC1B, TBC1D15, ABCA4, RUSC2, PA2G4, IFITM10, F2RL2, ZNF75D, CD24, GIMAP1, ACER1, UBC, KIT, BCL2L10, TGFB1, FOXB1, MX1, RGS6, KCNH4, RAB30, CABLES1, TRPV3, HDC, EPAS1, CD28, SPRY1, MYRF, PTPN22, SLC26A7, GKAP1, ASNS, ARID5A, TF, LSS, ANKH, CD248, YPEL3, NFE2L3, CDS1, MYL4, GDF10, EGLN3, DNAH17, SNAPC2, PKIB, PMM2, JPH1, NPAS4, TRIM73, IRF1, VWA5B2, SMAD6, GNPNAT1, UBALD2, RASA2, PIK3R5, PLAAT5, LPP, MME, NOS1, SLC2A9, BRD8, SUSD4, PDGFC, BEND3, EPOP, CCRL2, GPR137C, RRP12, BYSL, HNRNPAB, CFAP43, SLC6A12, EPB41L1, SLC12A7, TIMM8A, B4GALT2, RXRA, APOL6, RCN1, EOMES, NUCLEOLIN, RAPGEF2, PRDM13, MOBP, FASN, P2RY8, LRP4, RCL1, ARRDC3, GALNT9, IL4R, ACLY, NSDHL, AMER1, GTPBP1, TUBB, IGLON5, MACF1, TPM2, GRWD1, TDRD9, EHF, STK38L, CNR2, SOX12, GPM6B, CXCR4, LRIG3, FAM229A, TMEM229B, CPA4, NTN5, KIF14, PHF23, MOSMO, MTMR11, LSMEM1, KCNH8, KCNMB1, MARF1, HES1, TFAP4, HS3ST3B1, TEX19, NOP14, CLN6, ACSF2, BEND6, KLF7, SPMIP1, RASSF8, IL26, THBS1, CACNB2, MBNL2, FLRT3, NAV2, DAAM1, KCNH2, RBM12, TRIM71, GFRA1, NETO2, BCAR3, HSD17B11, ST3GAL1, CALCOCO1, SWT1, EXTL2, AEN, ABLIM2, MRPL36, GPC4, LAMA5, SLC1A4, KLHL24, SLC6A8, KLF16, MSRB2, SPIRE2, CREM, MGAT5B, KDM7A, KLF6, LYAR, NIPAL3, RRP7A, HBP1, MTRFR, RIPK4, PKIA, NSG1, DUSP16, CYP19A1, RASGRP1, DRP2, AARD, PLEKHH1, CD40LG, IL21R, PITPNM2, DYNLL1, ARRB1, DYRK2, PLEKHG1, CLK1, FJX1, XYLT1, SLC29A1, NUP62, BHLHE23, GTPBP4, LRRC73, SIPA1, CTPS1, MXD4, PAX6, PDE10A, ZNF852, IRF2BP2, ARG2, KCTD1, TIMP2, GOLGB1, C1S, SATB1, KCTD12, CAMKK2, ARHGAP29, FARSB, ATIC, ARTN, PIK3C2B, GNL3, TSPAN17, CHD7, DUSP2, LGALS12, GZMA, CD34, BRIX1, ID3, ENC1, RPF2, DPH2, ARMC6, CARS1, NKPD1, NCMAP, ABCC5, NEU4, ADGRG1, NR3C1, PIGW, CDC42BPA, RAP1GAP, RASA1, SIRPB2, PMAIP1, ABCB9, RASSF2, LONRF3, MGP, METTL13, KLF15, LRP8, RSPO4, SLC6A9, HYAL2, SRSF7, MSMO1, CREBRF, CD82, TUB, SLA, MCF2L, TTC24, CCR5, UNC13C, ATF3, ZNF844, LZTS3, JDP2, KCNK1, SLC6A20, TEAD1, CHAC1, TINCR, DNAH10, EVPL, TLR5, LHX6, KRT72, CD226, MEF2D, ADTRP, CCDC85B, SLC25A38, CTHRC1, TP53INP2, ING5, XRCC3, KATNAL1, CSGALNACT1, CD5, DSP, ZFPM2, SUN2, RBM38, SLC38A1, C1QBP, PPP2R5B, DLGAP2, TTK, NR4A1, CHCHD10, HSPE1, GM2A, NR1D1, PIK3AP1, CYLD, CD83, FAM107B, SLC43A1, EIF4G1, ISG20, RCVRN, ZNF445, CD84, PCMTD2, GPR183, HERPUD2, BSDC1, CD38, ASIC3, CHD2, EIF3B, ATF4, RIMS3, BACH2, TMEM97, SAP30L, AP1S3, PGBD5, CISD3, PNMA1, MED12L, ELFN2, GPAT3, TPM4, ITGA6, IL10RA, NEIL1, PNO1, CYSLTR2, CCNB1IP1, ARRDC4, ACVR1B, PRSS23, CDK6, B3GALT5, YPEL4, TAL1, PDE4D, PPIF, SLC7A8, FAT1, MICAL2, DUSP7, PKP1, HECA, PAICS, PWP2, IL9R, BCL2, PCOLCE2, CLIC4, NPC1L1, ELOVL6, TOE1, SERINC5, ADCY3, TUBG1, HSDL1, AVIL, SPTLC3, CCR2, NR4A3, TUBB4A, SMIM14, CHST6, ALDH1B1, ATOSA, TGFA, HECW1, MRM1, HIVEP3, DLX2, MDGA1, CCNQ, CD55, TUBA1B, NRROS, KIZ, GNAQ, JUND, GAB2, ZFP36L2, CTDP1, SLC7A11, SPON2, NRP1, LY6G5C, CLUH, DUSP4, PPP1R16B, DOCK10, HCAR1, GSR, PCDH9, PYCR3, XRN1, ST8SIA5, CD1A, DHCR24, ZNF250, PBXIP1, SLC45A2, UCK2, INKA2, TTYH2, STARD4, CORIN, POLR1B, KLF3, CPT1A, CYP26B1, LBH, ANKZF1, MYCN, ZNFX1, PRKCZ, ROR1, HERPUD1, RNF145, TRPS1, CYFIP2, PUM3, BCL3, ATP9A, INSRR, RCN3, BAG2, TTLL12, PLAAT4, SQLE, GNRH1, TRIM8, COL4A3, BCO2, PUS1, SV2C, PDE8B, ZIC2, PIM3, IQGAP3, LRRC18, IL2RB, DUSP5, POLR1E, PRKCE, SIT1, DSE, PALLD, TEAD4, UTP20, TGFBR3, PDE2A, GPA33, OTX2, CYP4F2, TNFRSF1B, TUBB6, PLAC8, STX3, PRC1, FGD5, HMGCR, PRMT2IP, RHEBL1, B3GALT6, MED23, TNXB, PAIP2, HOXB9, PDE3B, ATAD3A, NOP16, FLVCR1, CRPPA, NOG, ANTXR2, ENPP1, IFRD2, PRR5, IRF7, MRPL17, MAT2A, PRKD2, POLR3H, DAAM2, MAK16, LEPR, SESN2, CELF2, ECEL1, EPPK1, MXD3, LOXL1, AHNAK, MYC, NUP153, KDM3A, PLA2G4C, E2F5, LRRC2, FAS, VGF, LRRC39, CHST11, PDCD1, RPUSD1, SERTAD1, DMBT1, TRAF3, TPST2, ABTB3, NEU3, ARHGEF4, CORO1A, CDKN1B, POLR1C, BLTP1, PCDH19, TM6SF1, PLEKHM1, TMEM120B, VDR, SRGAP3, CHD4, CHST12, PLCE1, MRTO4, LPAR5, MICAL1, WWTR1, GPR65, PMEPA1, RHBDD2, IKZF3, DDB2, MRPL14, CCR9, TP53INP1, TOMM40, NKD2, VEGFA, COA4, KIF20A, ZNF114, ARL4C, TMEM178B, GBP5, PTRH2, TMC6, GRAMD2A, MYBBP1A, ALDH18A1, DUSP1, NOC3L, STK17B, FERMT2, KIF21B, NR4A2, DNAJA1, PLCL1, POP1, TACC2, AZIN2, ARHGAP15, FHL2, SH3BP5, PLEKHA1, DTX4, DHX34, TRMT2A, LAYN, JUN, WDR3, TMEM71, TRMT61A, LIPG, PLD1, PPRC1, OSBPL5, SCARB1, FLNC, VLDLR, TUBAL3, MXD1, AHSA1, MINDY2, TRPC3, CCDC146, BAMBI, TRIM7, TIMP3, SDF2L1, FMN1, SH2D2A, GSE1, LTBP1, IQCN, FBN3, DDX21, CCNG2, PRR3, PIM2, ABTB2, FKBP5, ANKRD13B, ARNT2, ZBTB16, PRAG1, PTPN7, PES1, LYSMD2, GPR17, PLA2G6, HSPH1, DNAH8, EGR3, IGFLR1, EPHA1, PTPRC, ZBTB4, CRIP2, HEG1, ZNF587B, IRAG2, NEB, ABCG1, RAD21, GOLGA7B, PALS2, PTGER3, PCK2, GNAO1, SRM, IL27RA, GAS2L1, PI16, FAM151B, APLF, FKBP4, CCDC86, ACTG2, GDPD3, NCAPH, GLB1L3, ADAMTS6, ASPM, NOCT, SAMD10, TARS1, ARHGEF7, PTPRS, PPP3CA, PIK3C3, SMPD3, SCD, DDX31, TUBA1A, PRSS56, IGSF9B, APOLD1, UBA7, MYRFL, GRPEL1, GPR174, JOSD1, GLIPR1, APLN, MANEAL, GBP2, KCNK5, RELL1, AGPAT4, PDCD4, NKX3-1, UBE2H, GBP1, MAP3K21, MFSD2A, SLC7A1, TSPAN2, ADM2, BRDT, P2RX5, LPCAT1, CHRNE, IFT20, BTG2, URB1, CCDC150, ZMIZ1, KAT6B, S1PR3, TBX21, GAL3ST2, ZDBF2, ZSWIM4, PIWIL4, LGALS8, VAV3, MGAM, STAT2, SEPTIN5, CXCR6, CDC25C, TTC16, RRP1B, TAF9B, WDR4, CCNI2, FBXL20, TWNK, HMOX1, OGT, IMPDH1, LHFPL2, BBC3, CILK1, NRN1, TRAF3IP2, RAB27A, OSGIN1, ELN, TERT, PGGHG, RTP5, DPF3, CXCR3, SLC9A9, LRRC37A, INSIG1, FOXRED2, MCAM, TUBB4B, MVB12B, HMGA2, TUBA1C, PSAT1, KNOP1, TOX, KIF3C, RGS3, NEDD9, SH3TC1, RCAN3, DUSP10, SYNGR2, VANGL1, XYLB, HSPA8, NR2C2AP, LDAF1, PELI1, URB2, TNFRSF10D, FBXO32, PNP, LAMB1, ARHGAP25, PRKCQ, HHEX, MBTPS1, RFTN1, NRP2, ZBED3, IKZF2, EMG1, NGF, HSPD1, SLC6A13, MGAT4A, PRDM8, COL6A3, GSC, RBMS2, KCTD9, BTG1, TNFAIP1, BCAT1, CBFA2T3, PPP2R5C, HS6ST1, FARSA, DKC1, PDE4B, PTPRN2, NREP, ZNF276, NT5DC3, LYST, GPATCH4, MRC1, NOP56, TCAIM, KLF10, SIX1, MYH9, TRMT1, EGR4, IGHMBP2, SEMA4D, TGFB2, NLN, UBXN10, HMGCS1, SPSB3, FAM13A, DHX37, CEP128, PCNT, ABTB1, L3MBTL2, ADORA2B, TCP11L2, PTPN6, SLC38A2, CD1E, NANP, SCN3A, TEAD3, UBTF, GNG4, SLC25A37, GZMB, NOL6, OSBPL6, RRP9, RCAN2, HRK, PCBP3, PHF21B, MEGF11, PUS7, TREML2, GATA3, PEAR1, SCG5, PARP4, CCDC136, FOXA1, EGR2, NUFIP1, HSP90AB1, ACKR3, NT5E, DHODH, SLC19A1, PRL, MKX
